Paper: PMC8222507
Gene lists read by software from the paper's tables and supplementary files (Rummagene). Names were converted to human gene symbols, whatever the organism studied; row order is not kept.

Column: Table_1.docx-0-Gene
Caption: Figure 1B . The concomitant liquid biopsy using NGS confirmed BRAF V600E mutation ( **Supplementary Table 1**)  Click here for additional data file
Genes (26): APEX1 ATRX BACH2 BRAF EPHA3 HDAC6 IKZF1 KEAP1 KMT2B MAPK1 MYC NAV3 NF1 NFE2L2 PARP1 PDGFRA PIK3CA PIK3CG RELN RNF43 SF3B1 SNCAIP TAF1 TERT TGFBR2 TP53
